Paper: PMC9190064
Gene lists read by software from the paper's tables and supplementary files (Rummagene). Names were converted to human gene symbols, whatever the organism studied; row order is not kept.

Column: mmc2.xlsx-Control-UV-VS-Fullerol-UV-id; mmc2.xlsx-Control-UV-VS-Fullerol-UV-Symbol
Caption: Multimedia component 2
Genes (85): ADORA2A, ADSS1, ADSS2, AGXT, ALAS1, AREG, ARRB1, ASNS, ASS1, BCL2L1, BMP2, CACNG6, CASP9, CBS, CCNG2, CD14, CDKN2B, CHRD, CTH, CTNNB1, CUL4B, DDIT3, DUSP1, DUSP2, DUSP8, E2F1, ECH1, EGLN3, EI24, EIF4E, EIF4EBP1, ENO3, ERCC1, FAM9B, FGF19, FGF21, FOXO1, GADD45A, GADD45B, GALK1, GALT, GPT, HK2, HRK, HSPA1A, HSPA1B, HSPA8, IDH2, IL1A, IL6, INHBE, ITGA2B, KLF2, MAP3K14, MAPK11, MAT2A, MFN1, NKD2, PC, PCK2, PDK1, PEX11G, PHGDH, PLK3, PMM1, POLD4, POLE, PRKAB1, PSAT1, RAD50, RAD54L, RAPGEF3, RRAS, S1PR1, SESN2, SMAD6, TBK1, TFEB, TOP3A, TOP3B, TUBA1B, WTIP, WWC1, XPC, YWHAZ

Column: mmc1.docx-0-Name
Caption: Multimedia component 1
Genes (7): FOXO1, GAPDH, PCK2, PLK3, POLD4, TOP3A, TOP3B
